Paper: PMC12681178 (part 3 of 3)
Source: Rummagene, which extracts columns of genes from supplementary tables. Genes are given as human symbols even where the study used another organism, and not in the table's order.

Column: 13041_2025_1258_MOESM7_ESM.xlsx-TableS3-The_results_of_MAGMA
Genes (26): ABHD1, ADAMTSL3, AGAP3, AGBL5, AMZ1, C16orf95, CABYR, CGREF1, DPYSL5, EMILIN1, FADS1, FADS2, FEN1, GCAT, GNA12, GSK3A, KHK, LPAR1, MAPRE3, NAV2, NOL12, RAPSN, TMEM214, TMEM258, TNIK, TRIOBP

Column: 13041_2025_1258_MOESM7_ESM.xlsx-TableS3-Unnamed_1
Genes (25): ABHD1, ADAMTSL3, AGAP3, AGBL5, AMZ1, C16orf95, CABYR, CGREF1, DPYSL5, EMILIN1, FADS1, FADS2, FEN1, GCAT, GNA12, GSK3A, KHK, LPAR1, MAPRE3, NAV2, RAPSN, TMEM214, TMEM258, TNIK, TRIOBP
